Paper: PMC8494642
Gene lists read by software from the paper's tables and supplementary files (Rummagene). Names were converted to human gene symbols, whatever the organism studied; row order is not kept.

Column: 41586_2021_3209_MOESM14_ESM.xlsx-PFCV1IPCDEgenes-Unnamed_0
Caption: and V1 IPCs differentially expressed only a handful of genes, including NR2F1 (Supplementary Table **24**)  This file contains Supplementary Table 24
Genes (99): ACTB, ACTG1, AKAP7, ANXA2, APP, ARL4D, ATAT1, BAG6, BEST1, BHLHE22, BTG2, C1QTNF4, CALR, CAMKV, CCNB2, CCNI, CHD3, CITED2, CKS2, CORO1C, CRYAB, DLX2, DNAJB1, DOK5, DPP7, EIF4G2, EPHB6, FSCN1, GDI1, GLUL, H1-3, H4C3, HBG2, HNRNPA1L2, HSPA5, HSPB1, IL13RA2, LIMA1, LMNA, LRATD1, LRRC75A, MAP1B, MDFI, MEF2C, MOXD1, MSRA, MT2A, NDUFB2, NEUROD6, NEUROG1, NFIX, NNAT, NPY, NR2F1, NTM, PPP1CB, PPP2R2B, PTOV1, RBP1, RND3, ROBO1, RPL27, RPL31, RPL35A, RPL36, RPL36A, RPL37, RPL37A, RPL38, RPL39, RPL41, RPLP2, RPS15A, RPS17, RPS19, RPS21, RPS26, RPS27, RPS28, S100A16, SAT1, SDC2, SH3BGRL, SNRPF, SRM, SSTR2, STK17A, TCF4, TIMP3, TMEM108, TMEM258, TRIM9, TTC9B, TXN, WIPF3, YWHAZ, ZBTB18, ZEB2, ZFAND5
